Source: Rummagene, which extracts columns of genes from supplementary tables. Genes are given as human symbols even where the study used another organism, and not in the table's order.

Genes (5): CCL17 MMP7 IDUA DKK1 PAPPA
Column: ijms-25-06330.nxml-Table_5-PCOS

Paper: PMC11204004
